Paper: PMC9618568 (part 2 of 47)
Source: Rummagene, which extracts columns of genes from supplementary tables. Genes are given as human symbols even where the study used another organism, and not in the table's order.

Column: 41467_2022_34255_MOESM9_ESM.xlsx-PEC_PODO-gene
Caption: (Fig. 2b–d). The final snATAC-seq library contained a total of 128,008 peak regions among 50,98**6**  Supplementary Data 6
Genes (2146): RCC2, LAMA3, DIAPH1, PIMREG, SLC4A8, PPARGC1A, ZNF354B, MYO18A, IGFBP2, DYRK1B, PRXL2B, PGA3, PRPS1, CTDSPL, TBC1D8B, IGFBP4, LATS2, RGS3, FIP1L1, MECR, DTX3L, PTGER4, COBLL1, NFIB, CHID1, WBP1L, CACHD1, HIVEP3, CYBA, IQCE, TAF15, CD9, FARSB, WHRN, CRPPA, PPP1R13B, ANXA9, FBXO10, DHX35, ABHD4, EIF3B, SYN3, CACNA1H, EPN1, PPM1M, CDR2, C1orf198, PLEKHA6, VOPP1, MIS18A, THBD, SLC45A1, CBX8, MTIF3, TM4SF18, YAP1, CFLAR, KIFAP3, NFYC, SEPTIN9, TPM2, DCUN1D5, ATAD2B, LRRC47, POLDIP2, SAP30L, PDE4D, BRD4, RAB11A, BACH1, FAM120A, FBXW7, SYPL1, DSCAML1, UBE2G2, CRIM1, ABR, REST, TRPA1, DENND2B, JUND, ZDHHC1, PICK1, RBM5, FOXK2, STK33, RPL14, EGR3, SLC19A2, PPP6C, TMEM231, WWP2, EPN2, TAC4, ATP10A, SLC38A10, LAD1, TRPM4, FAM110B, NTHL1, FOXE1, TSHZ3, COL12A1, TRNAU1AP, GFPT1, FBXL8, HMGA1, BCL7A, SMC1A, FRAS1, RUMY2, DLGAP1, TLE1, NDUFB10, METTL27, NMB, NRXN2, KCNK5, TBC1D8, EFNA5, GFRA2, TGFB1I1, SREBF1, LGALS1, MLXIP, ARPC5, OTUB2, P2RX4, PRELID1, SIPA1L2, STARD10, COL4A1, XKR4, DDA1, EZH1, NEDD4L, SLC17A7, DEGS1, GBF1, RSPH9, CCDC200, SEPSECS, CORO1B, LLGL1, RGS9, ALMS1, HILPDA, PLEKHF1, FANCE, ARNT2, ARID3A, TIMP2, TMEM38B, ETV4, FLVCR2, KDM4D, PRP4K, NOD1, GMNC, RCAN2, KCNJ16, PDLIM3, AFAP1, SLC16A5, RASAL1, SBNO2, STK32B, FOXP1, JAK1, DGKD, TRIM74, KIF26B, AIRIM, SPIRE1, MOK, TPCN2, HOXD3, CBX5, TMC8, NPM1, CRYAB, TBC1D31, UTRN, STXBP1, RIOX2, AKAP12, ZNF648, PPP1R3B, NTAN1, GTF2IRD1, FBXW5, PROX1, NR1H2, RHOBTB1, PPP1R15B, TRAF3, SERTAD2, ACTB, LZTS2, KAZN, CSRP1, PDLIM1, CCDC186, IGSF9, COTL1, GFRA1, MTM1, EDN2, EIF1, E2F6, ACSF2, PGP, GABBR1, AFF4, ZNF675, SLCO4C1, SREK1, LTBP3, ITSN2, MMP24, UBAC1, EPHA2, PPA2, CDH16, XXYLT1, KRCC1, CEP20, SLC6A6, TRAPPC14, EIF1AD, FAM20C, MTHFR, PHTF1, FAM86B1, CDKN2B, AASS, NFYB, PHLDA3, NEDD9, PTCH1, TAF1C, ZFPM2, WDR17, ELOVL5, FAAP100, CHTF18, GRM8, GPRC5C, YY1, COA6, SH2D6, SPSB1, COL18A1, GPR3, ZNF486, TNR, ACVR1B, FTO, ELK4, CCDC40, ZNF829, SYNJ2, SMG5, LTBP4, FPGT-TNNI3K, SCARB1, CHST1, ARK2C, UIMC1, SLC16A3, CINP, PYM1, MGLL, CATSPERE, PFKP, EIF3H, MTSS1, C9orf85, TREH, GNG7, RRBP1, SVIL, CLMN, METTL3, ARRDC2, DDX10, PHOX2A, RGS5, SLC25A25, ACBD7, IP6K3, ZNF879, SLC25A18, COX7A2, OXR1, PDIA3, ACADVL, LARGE1, CHST2, ERICH1, ERCC1, TPGS2, SLC22A11, CARD9, SPRED1, SERINC3, CDC123, GSDMA, THAP11, RPS6KB2, NSA2, NUAK2, MAPK8IP3, KLHDC7A, TMEM14A, ACTR3C, NEGR1, ADCY4, IL36R, ACTL6A, TEX2, TRIM16, DPYSL2, PLEKHG5, SMARCD3, LY6E, TLNRD1, LYPD1, LIF, ARHGAP27, CSF1, SLC29A3, ZNF615, MFN2, SNCA, TRAF5, KLF13, ARHGAP23, BANP, SPNS3, ARHGEF37, INSR, EFR3A, ZNF75D, H3C2, BBC3, LMO2, PRELID3B, SLC51B, ZNF678, EMB, BAG6, MPP2, KIF12, GOLT1A, BBOX1, UNC5B, DAB2IP, MSC, NUS1, RETREG1, POLI, ARPP19, IFFO2, LRRC23, UTP18, GRHPR, COPZ1, OCA2, ZNF497, FOXC2, SQOR, KCTD7, ANXA11, TMEM217, CYS1, SRC, LGALS3BP, SPDL1, TRPM3, SCMH1, NUDT18, RASA3, UQCRHL, RSRP1, ACACB, SDSL, PLCH1, MRM1, PPTC7, HACE1, TRIB1, SLC2A9, HOXA4, NFX1, MACF1, TOP2A, DOCK1, INTS6L, BOLA3, SLC35E2B, ZNF48, TYRO3, PECR, AP1M2, TTC29, MTERF4, FRMD3, METTL2B, EPS8L2, TRAFD1, PTGER2, LIMD2, TMEM126A, PAX2, ITPR1, PRKCE, STMN1, CNKSR3, HOOK3, TMEM201, CEP70, MME, RALA, SNX27, ABHD3, MSL1, PTPN3, CPAP, ZNF451, PIK3AP1, CDH24, GAR1, NDOR1, CBX7, AHCYL2, CHIT1, GRHL1, HINT3, ZCCHC3, ADCY5, SYF2, SIGLEC1, MCU, ATXN7L3B, ENSA, ANKRD39, SSPN, MOB3B, CNIH3, AJAP1, SLC26A9, HES3, POLR3F, CFD, BCAS1, IP6K2, COA5, HPS3, ANXA7, CFAP90, TTYH3, FGFR4, ZRSR2, HPCAL1, SAMD10, BBS12, ACAT1, TUBB2A, RAB6A, RBIS, KRT7, CDC25B, HSPB8, MAP6, TNS3, ANXA2R, TRERF1, ATP5IF1, HIBCH, CGNL1, CCDC171, MICALL1, FAM133B, RIMKLB, TAOK3, FOSB, DNAH9, MCUR1, MAPT, SLC39A14, CCDC66, AMIGO2, HRH1, CHSY1, CCDC85A, TEX22, ANKRD33B, IL1RAP, DAGLA, RABL2A, SERF2, ST3GAL1, FLOT2, CFAP410, TTC9C, CD81, SRFBP1, PEX39, PPID, RAB5IF, AP2A2, TGFBR2, H6PD, ZHX3, CFB, SOX6, SIK2, LPAR5, CYP17A1, SETBP1, RARRES2, TMEM270, CDH23, BKGD, BMP2, TUFT1, WNT9A, FAM168B, PLXND1, NACC2, HIPK2, RALGAPA1, NUP85, UXT, PDRG1, CARS2, KATNBL1, TMEM40, DCDC2, TP53BP2, ZNF250, SDC3, SNURF, FAM53B, TJP1, SNRPA1, LSR, FIZ1, SLC16A10, POMT1, MGST3, ACLY, CROCC, NXNL2, MED17, GPI, LTBP2, FLYWCH1, EMP1, C1orf35, GPRC5A, FJX1, IGFBP5, EXOC6, CEBPE, DUS3L, PARP10, SIRT4, TRIM56, NELFCD, ARHGAP31, RNF145, ZNF697, TAF7, TARS3, RBPMS, ADAM11, LIMS1, SPTB, ACP6, NOTCH1, TIAM1, USP21, RRAS2, BTG2, HUNK, EIPR1, P2RY6, CRYL1, AKR1C3, PLLP, CAMK2D, BHLHE41, VCAN, MAPK6, AFF1, RIPK4, UPF3B, CHN1, NMNAT1, PRDM15, TCEAL3, NAPB, ARNT, PMM2, USP27X, GLI2, EIF4G3, CORIN, KLHDC7B, AP3M2, SLC7A5, COX7A2L, FCAMR, SAMD11, PARD6G, PPAN-P2RY11, TCERG1, CLDN4, FHIP2A, CLASP1, DALRD3, PRKCA, TMEM178B, MEF2D, MAGOH, PLEKHJ1, POLR1A, CFAP58, FKBP8, ENOSF1, AOPEP, TSC22D3, GTF2H1, SESTD1, SEMA4D, TMCC3, ZSWIM6, LRRN4, ARG2, REX1BD, GPC2, BNC2, PPP1R26, SDCBP2, TFAM, RHBDF1, PALM, DNAAF5, KCNIP3, CATSPERZ, TUBA1A, CRTAP, RBMS1, ZKSCAN2, C1orf21, FGFR2, HIVEP2, ZDHHC14, COL1A1, PIDD1, CCDC15, DNASE1, KIF13B, STX11, PKNOX2, CCDC163, RAP2C, LITAF, CTSZ, POLR2E, TVP23A, MIMS1, TCF7L1, PPP1R9A, NARS1, B9D1, ITGA10, PSIP1, SNX11, ZSCAN1, TNFSF4, KANK1, PNMA1, COL4A3, GUCY1A1, SEMA4A, GRAMD2A, PCDHGC3, MAP4K3, ELOVL7, AKAP11, JUP, ANKRD29, ATG2A, ZBTB7C, GSN, MTRR, ATP10D, NFKBIL1, DLG5, MTHFD1L, PLAU, TDRD7, STX1B, SEMA5B, PPARG, NTNG2, P3H2, TTC39A, IRF7, OSR1, FGFR3, HORMAD2, DAW1, CTBP2, SLC10A7, GARRE1, SPAG5, APH1A, FAM221A, TXNRD2, LYPLAL1, UTP15, EXOC6B, IAH1, EPHX3, JARID2, PARK7, ACSM3, PHF14, MAP1B, ZNF77, MAPK7, CLDN16, PLOD2, RPL3, MGRN1, EDN1, H3-3B, CDS1, BCL2L1, SLC16A9, GCNT4, YY1AP1, FAM50B, FAM13A, BTBD7, DGCR2, LDLRAD4, CCNB1IP1, NGLY1, PLCL1, PHF21B, TIPE1, PMEPA1, JAZF1, C6orf118, ARHGAP24, KLHL11, LRP4, TOM1L2, STK16, MICU3, QNG1, PURG, L3MBTL2, BRINP1, KLF16, COG7, HSD17B10, SORBS3, SIPA1, ATXN3, ACTN4, ARHGAP22, APBB1, CCDC91, IL15RA, TFF2, STOX2, NOL6, DAAM2, EPB41, SOS1, PLCXD2, CCNL1, ZNF69, CAMTA1, RBM3, AZIN2, SPOCD1, MMP16, ANKRD6, THY1, TRMT61A, ANKS6, OTUD7B, SUSD1, TMEM171, S100A10, DEPTOR, SLC35D4, ENPEP, TMEM179, USP40, SKIDA1, C16orf96, PLAAT4, ZNF709, PURA, CPAMD8, TRMO, CLIP4, TNFAIP2, TRAK1, IFT57, SH3PXD2A, NOB1, AMMECR1L, CAB39L, TCEA2, SH3BP5, ZNF34, ABRACL, HEY2, GNAI2, NHEJ1, EHD1, G6PC3, NEDD4, ZNF226, ZNF454, MCPH1, TIMCC, FLII, SLC9D1, KANK3, TMEM167B, AGAP1, FIGN, ARPC2, LRP8, KRT19, CRADD, ZNF763, TTC14, GNS, MCUB, THAP7, TOP6BL, KIAA0586, CTSC, MCC, CAAP1, TP63, PAX8, SSC5D, PEBP4, ASAP2, GALNT14, E2F7, BRD8, PRUNE2, DOCK5, SDC2, PDE9A, SIPA1L3, FAM110C, MRPL33, PSMD12, OSGEPL1, SLC20A2, PIP5K1C, TRIM62, UQCRFS1, PELO, ARHGAP10, SCLT1, MARCKS, GUF1, PDZK1IP1, ZFX, MRGPRF, HOXA3, KRT80, STRIP2, SECTM1, ZNF25, UNG, ZNF724, HOXC11, SYNPO, PXDN, VTI1B, WDR90, NR4A1, ACSL4, RAI14, LEF1, PARD3, PLXNA1, DCTD, CNNM4, GADD45G, ANKRD2, PALM2AKAP2, SLC44A2, PTPN18, RELA, EFEMP2, AADACL4, ID1, CNBD2, WNT5A, CREBBP, PIM1, IPO8, NPAS2, IFI6, DAB1, SLCO3A1, RECQL4, EIF5A2, GPAT3, TNIP1, ZNF385A, CEP295NL, REC8, GYPC, PIEZO1, SLC1A5, HEBP2, CCL28, NOL11, ME3, APC, IDS, TMEM45B, PRKAR1B, RPN1, ZFAND6, PPFIA4, EID1, SAMD15, DIP2C, PLB1, KCNQ1, SEC11A, ENO1, KDM2B, PIK3C3, HTATSF1, OPCML, ZNF558, SLAIN2, RNF157, EEF1E1, REPIN1, PPIG, DNM1, MOB1A, KIAA2013, BICDL1, CUBN, ATF7IP2, RPS14, CHORDC1, MAD2L2, ASB4, ABCA2, PLCB1, FGD2, POLD3, SEPTIN11, SLC67A1, TRPM1, ARL2, SPOCK2, IRS1, DICER1, RBM48, ABLIM2, ARMH4, PAQR7, ERLN, SERPINB6, FAM110A, KHDC4, VPS13D, MED22, PPP5C, SRRM3, LIMK2, TBC1D1, KRT20, PCDH9, ARHGEF28, DEFB115, FUZ, PPP2R5C, BBS7, PLEKHG6, DNAJB4, AGTRAP, UEVLD, EIF3A, CLN8, SF3B1, C15orf61, ERO1B, PHYHIP, SIN3B, DNAH5, CLDN3, CLU, PRKX, LYRM7, MTG2, PEX12, ALK, DCAF5, FOXQ1, EIF4ENIF1, RAB40C, PRKAA2, KLHL42, SLC9C2, MRPL39, MAD1L1, MYT1, RASSF10, PLA2G15, LIMS2, HDHD5, NCS1, CELSR3, SIL1, IGFBP3, BCAR1, DNAI3, DMXL2, CKAP2, HS1BP3, MLST8, HNF1B, NSMCE2, ABHD17A, ZNF165, SSH1, LYRM4, ADAMTS9, TONSL, MED26, STAM2, SLC22A2, ACBD3, CCDC13, PREX1, DCBLD2, ZNF549, DHRS12, GALNT18, ZBED3, PODXL, ABCD4, MARCHF7, ALDH1A2, MAD2L1, C1orf159, MYBPH, TNFRSF21, CSNK1E, POU5F1, ELMO2, ALDH8A1, SPC24, KCMF1, P3H4, KBTBD11, RNF6, SEC22C, ADAMTS2, SULF2, PCYT2, TBC1D4, CASZ1, POLR3H, FASTK, BOP1, ATG7, FAM167B, MAVS, MACROD2, MFHAS1, SRP9, SYNE2, LIMCH1, TBCD, UBR4, INTS12, ECHDC3, PLPP3, TMX3, TRABD2B, GTF3C1, RAD51B, CCDC83, ZSCAN30, ATF3, RNF187, ABT1, OXCT1, CAMKK2, FHOD3, TNS1, MAOA, LIPC, C1QTNF1, RBBP7, PLA2G12A, PCNX3, GFPT2, RAD23A, ERRFI1, LIMD1, NOC4L, DDX46, CA11, FOSL1, RERG, EBPL, ERCC5, LEMD1, RNF212, CES4A, ARPC1B, NUAK1, ADRA2C, GSE1, SLC6A9, BEX4, ZER1, SHROOM3, CD24, MYO5C, DTNBP1, THRA, SLC16A7, GLRX, EPHA6, PDE10A, ERH, ARID1B, GPR162, ADAM8, TJP2, PSORS1C1, KLF7, FAAP20, MB, EVC, CCDC28B, MT1F, RARA, TMEM265, DENND6A, YPEL2, SHISA5, HEXA, TXN, UNC45A, PTGDS, SLC12A7, DDIT4, CCL2, RREB1, ZNF682, KIFC3, CAPN1, CCR10, MRPS31, RTEL1, PEX14, SPATA13, FRMD1, DLC1, ZC3HAV1L, UGT2B7, NTN1, SERINC1, ZNF75A, ZC3H18, SGSM2, WDR48, SGPP2, SPARC, GOLT1B, THAP3, TRIM39, HOXA2, AP1S3, ZFYVE28, HMOX1, PRDX3, GCSH, SATB2, CIC, RBMS3, DLAT, MAP2K1, CTSL, WNT2B, LRP2, SYTL3, MRPL28, TLE6, GRK2, MIB2, SUN1, CDH1, IGSF11, ERP29, C1S, SSR3, ZNF571, IL1R1, VPS4B, RBM47, SLC25A27, AKAP8L, GSTP1, EMILIN1, TWF2, XPC, AGO2, STK32C, PSMD7, PPP1R18, RERE, H2AC15, SCD, SEC24A, ZPLD1, NUCB2, RPL37A, DNAJC6, VDR, ZWINT, NOS1AP, CATIP, PROC, GOLGA4, RIPOR3, MICAL3, PRRG1, CSNK1A1, SCNN1A, PKD2, SNX12, HFM1, GSTM4, RABGGTA, NBN, PTPDC1, PMAIP1, CHD3, FHIP1A, FKBP9, E2F8, SCN3B, DCPS, SARM1, PDZK1, MAPK4, SLC4A11, ERI2, DMPK, MYOM3, H2AC12, C10orf67, CALR, MARCHF10, REXO1, LIPG, SAYSD1, ATP5MJ, TIRAP, PIGA, MBNL2, LOXL1, ACAA2, PPP1CA, RYBP, ADGRV1, RASL11A, MPZL1, NDUFV2, MGST2, MAST3, ATG10, EMX1, DNAJB12, PHLDA2, SMIM20, RNF7, RPL39, NXN, SACK1D, ZNF417, NCOA7, TENM2, TRIM29, SMAP2, SLC16A12, ZNF556, STAT5A, MICAL2, NDRG1, UQCRQ, TMEM41B, TBC1D14, ZNF395, TXN2, SMYD2, BIN1, IRF6, ZSCAN31, PLEKHG3, SLC49A3, DUSP19, PPP2CB, ASCC2, ZNF26, RNF168, CWH43, UCP2, MCM2, HDAC1, SMAD7, STAMBPL1, PEX5, NHLRC1, COL8A1, ARSG, HMGCS1, LGALS8, CYP46A1, SPTBN1, ZEB2, MARK4, UGCG, ERI3, TMEM200C, ST6GAL1, PCF11, INTS1, NT5E, ZNF394, NMNAT2, NNMT, NUPR1, RGS10, ZNF431, SNX10, HPCAL4, GRB14, CCP110, PLEKHM3, UBE2H, CAVIN3, PTPN1, FOXN4, FSTL1, TUBB3, SLFN12, LMCD1, GRB10, ARMCX3, CACNA2D3, LRFN4, ATF6B, PRR5, KCP, CTSD, CELSR2, NFAT5, PRNP, MORN3, LACTB2, MSI2, ADK, SPDYE16, CORO2B, DIDO1, GLDC, CENPQ, PGCKA1, SPTLC1, PHACTR1, PLA2G4C, RBBP6, MED11, ST6GALNAC4, SMUG1, BATF3, DIPK1A, FAN1, C8orf33, LSM8, PSMB8, RIPOR1, RP9, GGT1, RIN1, PLAAT2, TUBA4A, RALGPS1, NAV2, SUMO3, C16orf46, EPS8L1, BAIAP2, SURF6, ATXN7, YPEL4, ZNF219, SPNS2, UBE2L6, PSMA6, NDUFA3, MSANTD3, RAB38, METAP2, MB21D2, LRRFIP1, PPP1R36, GOT1, USP24, HMGA2, UNC5CL, PISD, ZNF529, CELF4, ZNF202, EHD2, FOXD2, WASF2, EPRS1, DPF2, SMCO4, GLI4, ADORA1, EOGT, SH3PXD2B, SPON2, CABCOCO1, ESAM, MRO, RPS6KA4, NCALD, C1GALT1, OGFRL1, NUP54, COG4, BMP1, ANKS3, RAB11FIP3, HAGHL, SLC41A3, CCN2, PRDM5, G0S2, RBBP8, INTS3, MED15, HMCES, RABGEF1, UNC5C, SLC4A4, TRIM9, SHCBP1, PTH1R, PKD1, LAPTM4B, MLLT1, ADAMTS15, PSMD5, GP5, NPDC1, SASH1, POLA2, FLAD1, KLF6, HCST, TPM1, ZFPM1, RASGRP2, TCN2, USP47, PTBP1, CARS1, FBXO31, BICC1, SMURF2, PKDCC, NXPE3, ARHGAP11B, NCOA3, FAT1, CRLS1, GALNT15, HIC1, SNX19, SERPING1, ST3GAL2, ARMC8, LOXL2, LRBA, URI1, GPR108, SPCS2, CDC42EP4, RRAGA, TTC17, PPOX, NHERF2, FBXO32, LAMB2, ATXN2L, CHST3, BST2, FGF2, MEF2C, IL3RA, TACR2, SLC1A1, SIAE, PLTP, BLOC1S4, RAPGEF1, PTDSS1, KCTD1, FHDC1, PDE4B, ZFP36L1, FBXO45, PES1, RPGRIP1, TTC12, TARS2, NUP210, BAHCC1, NR2F6, GRB2, WT1, SAFB, MTIF2, WDR31, PROS1, PLCB4, MBIP, EGR1, MDK, FOXO3, FAM193B, SLX9, COMT, ALPK3, ZNF721, GPR146, PRR7, MRPL48, TMBIM1, TRAIP, EFHC1, PUDP, USP13, PEX26, PDHA1, COBL, NDUFB5, IGSF9B, WWC1, GALNT6, RNASEL, ATP6V0A1, CABLES1, ERGIC1, CAPN12, KLHL25, CDKL2, BDKRB2, ZNF432, SUSD3, PAK1, ARHGEF10L, LAYN, MEDAG, RANBP6, DYNLT1, NEK6, FHL2, ABCA1, NFATC1, PUS7, DPH5, NSMCE4A, RBKS, WDR38, TAOK1, CSRNP1, CCR7, EDIL3, PAQR3, PTPN9, ELOA, ADIPOR2, IL6R, STK40, DIMT1, IYD, UBR3, SNX5, FAM234B, CUEDC1, SKA3, VAPA, GGCX, TBXAS1, MGA, TRIOBP, CDK14, TSC22D2, DDN, PPP1R14C, NRGN, CLCF1, CLDN1, OS9, MCAM, AXL, EFHD1, ANXA4, CYB5R2, DMGDH, DCTN5, CLDN23, PLSCR2, FUBP3, TMEM144, CRISPLD2, CTTNBP2NL, CCDC57, NUFIP2, PEMT, CCDC85C, VXN, WEE1, TRIM33, IRS2, RP2, ZMIZ2, VGLL4, KISS1R, SHISA4, PKN1, INHBA, COL7A1, DNAJB14, ZBTB47, EHMT1, COL4A2, IFT70A, SHTN1, KDELR1, EPS15, PDK4, GTPBP1, HSBP1, AP1G2, PRPF19, PPP3R1, CCDC97, CCT2, SF3A1, SEC22A, NPR1, AKAP13, KPNA2, TMEM120A, IRAK1BP1, TOM1, S100A6, SPHK2, RNF130, FUBP1, TSPYL4, ANAPC16, ADSS1, UTP6, TRMT44, PCOLCE, PPM1J, ZNF136, ABCA4, JCAD, EML2, SLC25A4, SSBP4, VEZF1, DNAJC14, CPM, AGAP2, SMIM1, CORO7, STRADB, CCDC126, MYL6B, AAK1, POLR2K, TEX13C, CAV1, MET, CMTM3, SLC7A1, HMGXB4, POMP, KATNAL1, STAT5B, FOSL2, CDKAL1, ADAP1, NCOR2, ETS1, TTC34, CKB, EVA1C, CTR9, GATA2, PLEKHA1, ZNF518A, SHISA9, CCDC198, PLCD3, ARHGAP8, SLIT3, RELT, SNAP25, KDM2A, TYW3, ZBTB16, SLC25A15, ADAMTS3, STAP2, KCTD10, CCDC183, CPA5, NUDT9, SYNGR3, SESN2, ZNF491, MEGF9, FAM89A, RPL27A, PARD6B, NSMAF, ADRA1B, TGFBR3, PSD3, MYO5B, TMEM256, BCAS4, SLC2A1, PTPRF, FBXO27, PRICKLE3, FBXO17, RAI1, RBBP5, C5orf24, YME1L1, CHRDL2, CELSR1, NBL1, HHLA2, OGDH, ATF1, ABCA3, UBA7, ZNF878, SPINDOC, LRRC34, PDLIM2, FLNB, CD47, DSTYK, MOCS1, PALLD, ZNF624, CLIC5, MDC1, OCLN, RXRA, LPP, MANEA, NRG1, NIBAN2, MMD, CCNI, PLEKHA7, BCAN, SAPCD2, IMPA2, IQCC, IKZF4, PLCD1, ID3, ZNF736, DAPK1, MRPL38, SPG11, BET1, SOCS3, SETD7, MXRA8, IQCH, KLHL14, FXYD1, PPP1R27, GLIPR2, UBA1, ZNF506, ZFP1, CFAP263, TTBK1, ADGRL2, ITM2C, DOK7, A4GALT, RAB8B, CSDC2, DYNC2I1, DCBLD1, TINAGL1, B3GALT4, CDH2, KLF2, IL10RB, KIAA1217, METTL25B, PTPRJ, RGS12, SLC30A4, MFSD2A, SLC2A3, PGS1, HARS2, ZMIZ1, THEM4, PLA2G6, NECTIN3, ZNF98, BCAS2, ELF3, RASGEF1B, LPIN1, MPPED2, NKX3-1, BLTP1, NID2, IGFBP7, SPRY4, SUSD6, GGTLC1, PNKP, SLC25A51, WIPF2, UBE2E2, ZNF563, ZBTB46, TTC7A, POU2AF1, ARHGEF17, SLC36A4, TNK2, ABCD3, PIGG, FOXO6, SULT1A1, NEDD8-MDP1, CXADR, SYT7, DYM, TACC2, DTD2, RTL8C, SGMS2, TTC8, ST6GALNAC2, MAN1C1, FOXJ1, FBXL14, ENTREP2, PCLO, EP400, FLVCR1, SPIDR, PLEKHO1, DSEL, GLUL, SMNDC1, CCNDBP1, FZD2, IRAK2, CCDC12, SPRYD4, FGFR1, OSBPL10, PRKAR2B, CLSTN2, MYOF, VPS11, EXOC3L4, CDK1, ZCCHC24, ITCH, ZMYM3, PPP1R3C, USP48, DNAJC22, FRS2, INPP5B, ITGB3, ADAMTSL2, KRT86, CDC7, BTN2A1, BRCA1, ACER2, PGRMC1, XKR5, AMFR, QTMAN, FSAF1, CPPED1, ZNF521, ABCB1, BORCS5, RDH10, SMARCE1, ATP11A, GRAMD2B, SGCA, CFAP100, MTMR12, LMBRD1, SLC45A4, TSPAN12, NDST3, SLC43A2, LIG4, EVA1A, COL14A1, SAT2, KIRREL1, FADS2, GMDS, LONP1, GDF11, PBX4, PRKAG2, VAC14, C8orf88, KLRG2, NFIX, RUNDC3A, EPB41L3, RAB3IL1, TAP2, ZNF614, KCNH8, FH, TUB, ZNF808, MAGI3, MSN, ANGPT2, DDX27, GPR176, RFTN1, ARL8A, KAZALD1, CELF5, GALM, PAXBP1, LPCAT2, NOP2, IHH, DNAAF1, CHD8, MID1IP1, PDLIM7, EXD3, CMTM6, MFSD6, CACNA1G, CREG1, RNF26, FRY, PPDPF, NHS, PDP2, CEP162, UFL1, ADAM15, RALGDS, ECPAS, TMEM121, IFNAR2, NRBP1, BNC1, UPP2, PIAS1, CHPF2, PRSS23, TCEA3, SAP18, RFX4, SLC7A2, TBL1XR1, VILL, PARM1, PANK2, SCD5, PFKM, PHRF1, FUT4, NOL3, FMR1, MPL, SH3TC1, HSF1, TEAD1, ZNF772, MEGF8, DENND3, EEIG1, FURIN, TSPAN2, POFUT4, NANOS3, PPIF, H4C2, EMC8, MRPS5, RASSF1, ZFP36, GEM, WDTC1, ATP6V1G1, SPN, RSPH1, VWA1, KRT17, AP1AR, SLC3A1, CORO7-PAM16, TCF3, ADORA2A, RAB40B, VPS51, B3GNT9, TACSTD2, SRA1, UBE2V2, SMC6, SMARCAD1, HUS1, WDR41, ZNF580, FAM229A, FDFT1, NCBP3, KXD1, ENG, SFXN3, MEAK7, COPS3, ITIH5, EEFSEC, PWWP2B, PTK2, MAP7D1, UQCC4, FAM163A, MFAP3L, CCDC88A, MYLK, PITPNC1, HSD11B1L, RAP1GAP, NSUN7, LIN7C, TMEM168, TRIB2, NFIC, MED24, SLC48A1, CHST12, RUNDC3B, SHANK2, SMAD3, CHLSN, ARL5A, NCOA4, SLC35E4, TNFRSF1A, NHLRC4, CAMK2G, RAB1B, NUB1, DIXDC1, DUSP1, OSBPL1A, MTCL2, SAP25, KLHL29, RAB26, FOS, CAPN2, ZCCHC14, NMT1, AMOT, WIPF3, ADH5, DBN1, MYH14, STN1, TMEM219, SPX, MIDEAS, IFFO1, SUFU, ZNF214
